Gene lists read by software from the paper's tables and supplementary files (Rummagene). Names were converted to human gene symbols, whatever the organism studied; row order is not kept.

Genes (15): RPS13, RPS15, RPS16, RPS17, RPS18, RPS19, RPS20, RPS21, RPS23, RPS24, RPS25, RPS26, RPS27, RPS28, RPS29
Column: v1.xml-Table_1-LCVA_Participant

Paper: PMC9189785
